Paper: PMC5081738
Gene lists read by software from the paper's tables and supplementary files (Rummagene). Names were converted to human gene symbols, whatever the organism studied; row order is not kept.

Column: jrd-62-501.nxml--Target
Caption: employed using a Rotor-Gene 3000 (Corbett Research, Sydney, Australia) for all the investigated targets (**Table 1**)  Primer sequences for ubiquitin (UBQ), glyceraldehyde-3-phosphate dehydrogenase (GAPDH), thrombospondin 1 and 2 (THBS1 and THBS2), and their receptors CD36 and CD47; respective RT-qPCR product length, and reference of the investigated factor or accession number in NCBI GenBankUBQGAPDHTHBS1THBS2CD36CD47
Genes (5): CD36, CD47, GAPDH, THBS1, THBS2
